Source: Rummagene, which extracts columns of genes from supplementary tables. Genes are given as human symbols even where the study used another organism, and not in the table's order.

Genes (6): CSMD1 SENP5 GRIK3 CHRNA9 ASIC2 VAT1L
Column: Data_Sheet_1.docx-1-Gene
Caption: the strongest association and their physiologic roles in CI in PD are presented in **Supplementary Table 1**  Click here for additional data file

Paper: PMC7890115
